Gene lists read by software from the paper's tables and supplementary files (Rummagene). Names were converted to human gene symbols, whatever the organism studied; row order is not kept.

Genes (24): ACP2, AP2S1, APP, ATP6V1G2, BIN1, CALM3, CHL1, CISD1, CKAP5, GDE1, GNB2, GRIN3B, MAPK9, MTCH2, NDUFS3, NGEF, PICALM, POP7, PSMC3, PTK2B, RAPSN, RORA, SLC25A11, TRPM7
Column: v319.xml-Table_1-Gene

Paper: PMC11223975
